Paper: PMC8607722 (part 17 of 20)
Source: Rummagene, which extracts columns of genes from supplementary tables. Genes are given as human symbols even where the study used another organism, and not in the table's order.

Column: 40246_2021_368_MOESM3_ESM.xlsx-DE-VISP-Unnamed_10
Caption: We have used single-cell RNAseq data from **3**  Additional file 3. Supplementary Tables - 4, 10, 13, 14, 17, 18, 19
Genes (840): AAK1, AASS, ABCC3, ABCC8, ABCG1, ABR, ABRACL, ACAP3, ACSL3, ACTN1, ADARB1, ADCY2, ADCYAP1R1, ADGRA1, ADGRB2, ADGRL3, ADK, ADRA1A, ADRA2A, AIFM3, AK5, AKAP13, AKAP7, AKR1C1, AKR1C2, ALDH3A2, ALDOC, AMZ2, ANK1, ANKRD29, ANKRD30B, ANKRD36, ANKRD36C, ANKRD44, ANKS1B, ANXA1, ANXA5, AP1G2, APBB2, ARAP2, ARB2A, ARHGAP12, ARHGAP20, ARHGAP21, ARHGAP29, ARHGEF4, ARHGEF7, ARID4A, ARL4C, ARMH4, ARNT2, ARPC2, ARPP19, ASPNAT, ATP1A1, ATP1A3, ATP1B1, ATP1B2, ATP2A2, ATP2B1, ATP5F1B, ATP5F1E, ATP6AP2, ATP6V0C, ATP6V0D1, ATP6V1G1, ATP8B1, B2M, B4GALT6, B4GAT1, BAALC, BACE2, BAIAP2, BCL2L13, BDP1, BEND6, BHLHE22, BID, BMAL2, BMERB1, BRINP1, BRINP3, BTG3, C14orf132, C19orf12, C1GALT1, C9orf72, CA10, CAB39L, CACNA1A, CACNA1B, CACNA1C, CACNA1E, CACNA1G, CADM1, CADM2, CADPS, CAMK2G, CAMKK2, CAMKV, CBLN2, CCK, CCNI, CD52, CD63, CD99L2, CDC40, CDC42EP3, CDH12, CDH18, CDH7, CDH8, CDH9, CDKL2, CDS1, CELF2, CELF4, CEMIP, CENPT, CEP164, CEP63, CEP70, CFAP90, CHD5, CHGA, CHN2, CHST1, CKB, CLDND1, CLMN, CLTC, CLU, CNNM1, CNR1, CNTN4, CNTN6, CNTNAP2, COL11A1, COL12A1, COL24A1, COL27A1, COL6A1, COMMD7, COPS9, COX7A1, CPE, CPED1, CPLANE1, CPLX2, CPNE5, CPNE6, CPNE9, CRABP1, CREG2, CRIM1, CRIP2, CRTAC1, CRYZL1, CSGALNACT1, CTBP2, CTDSPL, CTNNA2, CTNNAL1, CTSL, CTTNBP2, CUX1, CUX2, CWF19L2, CXXC4, CYSTM1, DAAM1, DACH1, DDAH1, DGKB, DGKH, DGKI, DGKZ, DIP2A, DIRAS2, DLC1, DLG2, DNAJC10, DNAJC7, DNER, DNM3, DOCK10, DPP10, DPP6, DPY19L3, DPYSL3, DSTN, DTNA, DYNC1I2, DYNC1LI1, DYNC2I1, DYNLL1, DYSF, EEF1A1, EEF1G, EEIG2, EFR3A, EFR3B, EIF3E, EIF4B, EIF5B, ELAVL4, ELK3, ELMOD1, ENTPD3, ENTPD4, EPB41, EPHA3, ERBB4, ERC2, ERICH3, ETS2, EXPH5, EXTL1, FAIM2, FAM135B, FAM184A, FAM234B, FAM3C, FAP, FAT3, FAU, FBXL2, FBXW7, FBXW8, FDFT1, FEM1B, FGF12, FGF9, FHL2, FKBP1A, FMNL2, FNBP1L, FOXP1, FRAS1, FSTL1, FSTL5, GABBR2, GABRA1, GABRA4, GABRB2, GABRG2, GALNT14, GAP43, GAPDH, GCC2, GDA, GDPD5, GFOD1, GFRA1, GLDN, GLIPR1, GLRB, GNA13, GNAO1, GNB4, GNG2, GNG4, GNG7, GNPNAT1, GNPTAB, GOLM1, GPAT2, GPD2, GPLD1, GPM6A, GPR12, GPR155, GPR158, GPR161, GPR26, GPR63, GRAMD2B, GRIA3, GRIK1, GRIN2A, GRIN3A, GRIP1, GRK3, GRM3, GRM7, GSG1L, GUCY1A1, HABP4, HCN1, HDAC9, HECA, HECTD2, HHATL, HINT1, HLF, HNRNPA1, HPSE2, HS6ST2, HS6ST3, HSP90AA1, HSPA4L, HSPA8, HSPB3, HTR2A, HTRA1, ICA1L, ID4, IGSF8, IGSF9B, IL1RAP, IL6ST, IL7R, INPP4B, IPCEF1, IQCK, IRS2, ISLR, ITGA11, ITGA7, ITGB1BP1, ITGB8, ITM2A, ITM2B, ITPR2, JAK1, JAKMIP1, JCAD, JPH4, KALRN, KCNA1, KCNA2, KCNA6, KCNAB3, KCNC1, KCNH1, KCNH3, KCNIP2, KCNIP4, KCNJ2, KCNJ3, KCNJ6, KCNQ3, KCNT1, KCNT2, KCTD16, KDM1B, KIF21B, KIF5C, KITLG, KLF12, KLF6, KLF9, KLHL1, KLHL32, KLHL5, KRT17, LAMA4, LAMP5, LAPTM4B, LARP1B, LDB2, LDLRAD4, LGI1, LGI2, LHFPL6, LINGO2, LMO4, LRFN5, LRP1B, LRRC4C, LRRIQ1, LRRN3, LRRTM1, LRRTM2, LSAMP, LSM3, LUC7L, LUC7L3, LUZP1, LUZP2, LZTS3, MAGI1, MAGI2, MAGI3, MAL2, MAMDC2, MAN1A2, MAN2B2, MAP1A, MAP2K1, MAP6, MAP7D1, MAPK11, MARCKSL1, MAST3, MAST4, MBOAT2, MBP, MCTP1, MCTP2, MDFIC, MDH1, MEIS2, MET, MFAP3L, MINDY2, MLLT11, MMD, MMP16, MNAT1, MPPED1, MPPED2, MREG, MRPL51, MSI2, MT-CO1, MT-CO2, MT-CO3, MT-ND2, MTHFD2L, MTSS1, MYO16, MYO9B, MYOM2, MYRIP, MYT1L, MZT2B, NACA, NAF1, NAP1L2, NAP1L5, NAPEPLD, NAV3, NBEA, NBN, NCALD, NCEH1, NDN, NDRG4, NEBL, NECAB1, NECTIN3, NEFM, NFIA, NFIB, NHSL2, NIPAL2, NKTR, NLGN1, NMT2, NOL7, NPIPA1, NPTX1, NPTX2, NPY1R, NR2F1, NR4A2, NRIP3, NRSN1, NRXN1, NTNG1, NTNG2, NTRK2, NWD2, NYAP2, OGA, OGT, OLFML2B, OMG, OPTN, OXR1, P2RX7, PALM2AKAP2, PAM, PAPSS2, PARM1, PARP8, PASK, PBX1, PBX3, PCBD1, PCDH7, PCDH9, PCLO, PCP4, PCP4L1, PCSK2, PDE1A, PDE1C, PDE2A, PDE4B, PDE4C, PDE4D, PDE7B, PDIA2, PDLIM5, PEA15, PENK, PEX5L, PFDN5, PFKP, PGK1, PHACTR2, PHLDB2, PHYHIPL, PITPNC1, PKD1, PKIG, PKM, PLA2G4A, PLAGL1, PLCB1, PLCH1, PLCXD3, PLEKHA5, PLXNA3, PLXNB1, POSTN, POU2F2, PPARGC1A, PPFIA2, PPFIA4, PPFIBP1, PPP1R12B, PPP1R1A, PPP3CA, PRDM8, PRDX5, PRELID2, PREPL, PRKCA, PRLR, PRNP, PRSS3, PRXL2A, PSAP, PSD3, PSMB10, PTBP3, PTCHD4, PTER, PTPN14, PTPRD, PTPRM, PTPRU, PTPRZ1, PTTG1, PXDN, QKI, QPCT, RAB15, RAB3B, RAB3IP, RABGAP1, RALBP1, RAMP1, RAP1GAP, RAP1GAP2, RAPGEF5, RAPGEF6, RASA2, RASGRF1, RASGRP1, RBM25, RBP4, REEP5, RET, RETREG1, RGS11, RGS12, RGS4, RGS6, RGS7, RGS9, RHBDL3, RHOBTB3, RIMBP2, RIMS2, RIMS3, RIT2, RNF112, RNF144A, ROBO2, ROCK2, RORA, RORB, RPL10, RPL10A, RPL11, RPL12, RPL13, RPL13A, RPL14, RPL15, RPL17, RPL18, RPL19, RPL21, RPL22, RPL23, RPL23A, RPL24, RPL26, RPL27, RPL27A, RPL3, RPL31, RPL32, RPL34, RPL35, RPL35A, RPL36, RPL36A, RPL37, RPL37A, RPL38, RPL4, RPL41, RPL5, RPL6, RPL7, RPL7A, RPL8, RPL9, RPLP1, RPLP2, RPS12, RPS13, RPS14, RPS15, RPS15A, RPS18, RPS19, RPS20, RPS21, RPS23, RPS24, RPS25, RPS27, RPS27A, RPS3, RPS3A, RPS4X, RPS6, RPS6KA5, RPS7, RPS8, RRBP1, RSPO2, RTN3, RTN4, RTN4RL2, RXFP1, RYBP, RYK, SACS, SATB1, SATB2, SCAI, SCG3, SCN2B, SCN3A, SCN3B, SCRG1, SEC14L1, SEC14L5, SEL1L3, SEMA3E, SEMA6A, SEMA6D, SERINC1, SERPINE2, SERPINF1, SESN3, SETBP1, SEZ6L2, SGSM2, SH3BGRL3, SH3GL3, SHANK2, SHC3, SIDT1, SIPA1L1, SKAP2, SLC16A7, SLC17A7, SLC1A2, SLC20A1, SLC24A2, SLC24A4, SLC25A3, SLC25A5, SLC26A4, SLC29A1, SLC30A3, SLC35B4, SLC35F3, SLC38A1, SLC38A2, SLC4A4, SLC4A7, SLC6A1, SLC7A14, SLCO2A1, SLCO3A1, SLF1, SLIRP, SLIT1, SLIT2, SLITRK4, SMIM43, SMYD1, SMYD2, SNCA, SNX5, SOBP, SORBS1, SORBS2, SORCS1, SORL1, SOST, SOX2, SOX5, SPCS1, SPEF2, SPHKAP, SPOCK1, SPOCK2, SPON1, SPRED1, SPTBN5, SRGAP3, SRRM4, SRSF5, ST8SIA1, ST8SIA3, STAMBPL1, STARD13, STAT4, STK38L, STS, STX2, STXBP3, STXBP5, SULT4A1, SWAP70, SYN2, SYNGR1, SYNJ2, SYNPO2, SYNPR, SYP, SYT10, SYT4, SYT6, SYT7, TACC1, TAF1D, TAFA1, TAFA2, TARBP1, TBC1D9, TBR1, TC2N, TENM1, TENM2, TENM3, TENM4, TESC, TEX2, THEMIS, TIAM1, TIMP2, TLE2, TLK1, TM9SF2, TMEFF2, TMEM178A, TMEM196, TMEM59, TMOD2, TMSB10, TMTC4, TNFRSF19, TOMM7, TOX, TPD52, TPD52L1, TPM3, TPMT, TPT1, TRANK1, TRERF1, TRIB2, TRIM9, TRMT9B, TRO, TRPM3, TSC22D1, TSPAN7, TTBK2, TTC9B, TTLL7, TULP4, TXN, UBA52, UBE2E3, UBL3, UGP2, UNC13A, UNC13B, UNC13C, UNC5C, UQCRB, UQCRC1, VAMP1, VAV3, VCF1, VILL, VIPR1, VPS13D, VSNL1, VWA3A, VWA5B2, WASF1, WASF3, WLS, WSB1, ZBTB20, ZDHHC23, ZEB1, ZEB2, ZFPM2, ZMAT4, ZNF536, ZNF608, ZNF697, ZNF804A, ZNF804B, ZNF841

Column: 40246_2021_368_MOESM3_ESM.xlsx-DE-VISP-Unnamed_11
Caption: We have used single-cell RNAseq data from **3**  Additional file 3. Supplementary Tables - 4, 10, 13, 14, 17, 18, 19
Genes (2209): AACS, AAGAB, AAK1, AASDHPPT, AASS, ABCA5, ABCC5, ABCC8, ABCE1, ABCG1, ABHD10, ABHD14A, ABITRAM, ABRACL, ACACB, ACADM, ACADSB, ACBD7, ACOT7, ACSBG1, ACSL3, ACSL4, ACSS1, ACTL6B, ACTN1, ACTR2, ACTR3, ACTR6, ACVR1C, ACVR2A, ACYP1, ADAM10, ADAM11, ADAM22, ADAM23, ADARB1, ADCY1, ADGRA1, ADGRG1, ADGRL2, ADGRL3, ADGRV1, ADSS2, AEBP1, AFF3, AFTPH, AGBL4, AGFG1, AGGF1, AGPAT4, AGPS, AGT, AGTPBP1, AHI1, AHNAK, AIMP1, AJAP1, AK5, AKAP11, AKAP5, AKAP6, AKR1B1, AKTIP, ALDH1L1, ALDH3A2, ALDOA, AMD1, AMFR, AMPH, ANAPC13, ANAPC4, ANAPC5, ANK3, ANKH, ANKMY2, ANKRD13C, ANKRD18A, ANKRD18B, ANKRD28, ANKRD36, ANKRD36B, ANKS1A, ANKS1B, ANO4, ANO5, ANXA7, AP1AR, AP1S2, AP2M1, AP3M2, AP3S1, AP5M1, APBB1, APCDD1, APLP1, APMAP, APOE, APP, APPBP2, AQP4, ARB2A, ARCN1, ARF1, ARF3, ARF4, ARF5, ARFGEF2, ARFGEF3, ARG2, ARHGAP20, ARHGAP32, ARHGAP35, ARHGEF26, ARHGEF3, ARHGEF7, ARID4A, ARID5B, ARK2C, ARK2N, ARL14EP, ARL4C, ARL6IP1, ARL6IP5, ARL8B, ARMC1, ARMC8, ARMCX1, ARMCX2, ARMCX3, ARPC1A, ARPC2, ARPC3, ARPP19, ARPP21, ART3, ASB8, ASNS, ASNSD1, ASTN1, ASXL3, ATAD1, ATCAY, ATF2, ATG16L1, ATG5, ATL1, ATMIN, ATP13A4, ATP1A1, ATP1A2, ATP1A3, ATP1B1, ATP1B2, ATP1B3, ATP2A2, ATP2B1, ATP2B2, ATP2B3, ATP2C1, ATP5F1A, ATP5F1B, ATP5F1C, ATP5IF1, ATP5MC3, ATP5MJ, ATP5PB, ATP5PD, ATP5PO, ATP6AP1, ATP6AP2, ATP6V0B, ATP6V0C, ATP6V0D1, ATP6V1A, ATP6V1B2, ATP6V1C1, ATP6V1D, ATP6V1G1, ATP6V1G2, ATP6V1H, ATP8A1, ATP8A2, ATP9A, ATR, ATRNL1, ATXN1, ATXN10, ATXN7L3B, AUH, AZI2, B3GALT2, B4GALNT1, B4GALT6, BACE1, BAG4, BAG5, BAIAP2, BANF1, BAZ2B, BBS1, BBS7, BCAN, BCAP29, BCAP31, BCAT1, BCL11A, BCL6, BCO2, BEND6, BEX1, BEX2, BEX3, BEX4, BID, BIN1, BLCAP, BLOC1S2, BLOC1S6, BLTP3B, BMERB1, BMPR2, BNIP3, BNIP3L, BRAF, BRIX1, BRK1, BSN, BTBD1, BTBD10, BTBD3, BTBD8, BZW2, C11orf58, C11orf87, C12orf76, C1D, C1GALT1, C1QBP, C1orf115, C2CD5, C2orf80, C5orf22, C9orf72, C9orf78, CA10, CABP1, CACNA1A, CACNA1B, CACNA1D, CACNA1E, CACNA2D1, CACNA2D3, CACNB4, CACNG3, CACNG8, CADM2, CADPS2, CALM1, CALM2, CALY, CAMK1, CAMK1D, CAMK2A, CAMK2B, CAMK2D, CAMK2N1, CAMK4, CAMKK1, CAMLG, CAMTA1, CAND1, CANX, CAP2, CAPRIN2, CAPS2, CAPZA2, CARS1, CASD1, CBLN2, CBLN4, CBX3, CCDC136, CCDC184, CCDC28A, CCDC6, CCDC82, CCDC85A, CCDC90B, CCDC92, CCK, CCNC, CCND2, CCNDBP1, CCNG2, CCNI, CCNT2, CCNY, CCP110, CCPG1, CCSAP, CCSER1, CCT2, CCT4, CCT6A, CCT7, CCT8, CD164, CD200, CD47, CD59, CDC123, CDC27, CDC40, CDC42, CDC42EP3, CDC50A, CDH10, CDH12, CDH13, CDH18, CDH7, CDH8, CDH9, CDK14, CDK17, CDK5, CDK5R1, CDK6, CDKL5, CDKN2D, CDO1, CDS1, CDS2, CEBPG, CELF2, CELF4, CELF5, CELSR2, CEMIP, CEP15, CEP43, CEP57, CERS6, CES4A, CFAP20, CFL1, CFL2, CGGBP1, CHCHD7, CHD5, CHGA, CHGB, CHIC1, CHML, CHMP5, CHN1, CHN2, CHORDC1, CHRM1, CHRM3, CIP2A, CISD1, CISD2, CIT, CKMT1A, CKMT1B, CLASP2, CLCN4, CLDND1, CLIP3, CLK4, CLOCK, CLSTN1, CLTA, CLTB, CLTC, CLU, CLVS2, CMAS, CMPK1, CNIH1, CNKSR2, CNNM1, CNOT2, CNOT7, CNOT8, CNPY2, CNR1, CNRIP1, CNST, CNTFR, CNTN1, CNTN2, CNTN3, CNTN4, CNTN5, CNTNAP1, CNTNAP2, CNTNAP4, CNTNAP5, COA1, COA3, COA6, COBL, COL19A1, COL24A1, COL5A3, COL9A1, COMMD2, COPG1, COPRS, COPS2, COPS3, COPS4, COPS5, COPS8, COPS9, CORO6, COX14, COX7A1, COX7A2, COX7A2L, COX7C, CPD, CPLX2, CPNE4, CPNE5, CPNE9, CPOX, CPQ, CPT1A, CREB1, CREBZF, CREG1, CREG2, CRIPT, CRLS1, CRTAC1, CSAD, CSDE1, CSE1L, CSMD1, CSMD2, CSMD3, CSNK2B, CSRNP2, CSRNP3, CSRP1, CST3, CSTF3, CTNNAL1, CTR9, CTSL, CTTNBP2, CUL4A, CUTA, CUX2, CWC27, CXADR, CYB561, CYCS, CYLD, CYP4X1, CYRIA, CYRIB, DAAM2, DCAF6, DCK, DCLK1, DCTN1, DCTN2, DCTN4, DCTN6, DDHD1, DDHD2, DDIT3, DDR1, DDX24, DDX25, DDX3Y, DDX47, DDX51, DEGS1, DENND5B, DENR, DGKE, DGKH, DGKI, DGUOK, DHCR24, DHRS7, DHX15, DHX29, DIO2, DIP2B, DIPK1A, DIPK2A, DIRAS2, DIXDC1, DKK3, DLD, DLG1, DLG3, DLG5, DLGAP1, DLGAP2, DMAC1, DMD, DMTF1, DMTN, DNAJA1, DNAJA4, DNAJB14, DNAJB4, DNAJB6, DNAJC10, DNAJC12, DNAJC19, DNAJC6, DNAJC8, DNM1, DNM1L, DNM3, DOCK1, DOCK3, DOP1A, DOP1B, DPM1, DPM2, DPP6, DPY19L1, DPY19L2, DPYSL2, DRP2, DSCAM, DST, DSTN, DTNA, DTWD1, DYNC1I1, DYNC1I2, DYNC1LI1, DYNC2LI1, DYNLL1, DYNLRB1, DYNLT3, DYRK1A, EDIL3, EED, EEF1AKMT2, EEF1B2, EEF1E1, EFCAB7, EFHD2, EFR3A, EHBP1, EHD3, EIF1, EIF1AX, EIF1B, EIF3E, EIF3I, EIF3K, EIF4A2, EIF4G2, ELAVL4, ELL2, ELMOD1, ELOVL4, ELP1, EMB, EMC3, EMC4, EMID1, EML5, EML6, EMX2, ENC1, ENO2, ENOPH1, ENPP4, ENPP5, ENTPD3, ENTPD4, EPB41, EPB41L1, EPB41L3, EPB41L4B, EPDR1, EPHA3, EPHA4, EPHA5, EPHA7, EPHB6, EPHX4, EPS15, ERC2, ERG28, ERICH3, ERO1A, ERP29, ERP44, ESRRG, ESYT2, ETNK1, ETNPPL, ETS2, ETV5, EXOC5, EXOC6, EXOSC9, EXTL2, EZR, F3, FABP3, FAIM2, FAM107A, FAM135A, FAM13B, FAM168B, FAM169A, FAM174A, FAM177A1, FAM199X, FAM3C, FAM81A, FAM8A1, FANCL, FAR1, FARSB, FAXC, FBXL16, FBXL17, FBXL2, FBXL5, FBXO16, FBXO32, FBXO33, FBXO34, FBXO41, FBXW7, FCGR2A, FCHO2, FEM1B, FEZ1, FGF13, FGF14, FGF9, FGFR1OP2, FGFR3, FHL1, FIBP, FIG4, FKBP1B, FKBP3, FLRT3, FLVCR1, FMN1, FNDC4, FNDC5, FNIP2, FOCAD, FOXJ3, FOXP1, FRAS1, FRMD5, FRMPD4, FRRS1L, FRY, FSD1, FSD1L, FSTL5, FTO, FUNDC2, FXYD6, FXYD7, FZD3, G3BP2, GABARAPL1, GABARAPL2, GABBR2, GABRA1, GABRA4, GABRA5, GABRB2, GABRB3, GABRD, GABRG2, GABRG3, GAD1, GAD2, GALNT1, GALNT11, GALNT17, GAP43, GCA, GCC2, GDA, GDAP1, GDE1, GDI2, GET1, GFAP, GFM2, GFRA2, GGNBP2, GHITM, GIT2, GJA1, GLCCI1, GLCE, GLI3, GLIPR1, GLMN, GLRB, GLRX, GLS, GLS2, GLT8D1, GLUL, GMFB, GNAI1, GNAL, GNAS, GNB1, GNB5, GNG2, GNG3, GNPAT, GNPDA2, GNPTG, GOLGA5, GOLGA7, GOLM2, GOLT1B, GOPC, GOT1, GOT2, GPALPP1, GPATCH11, GPATCH2, GPCPD1, GPD1L, GPHN, GPI, GPLD1, GPM6A, GPR12, GPR137C, GPR155, GPR158, GPR22, GPR26, GPR37L1, GPRASP1, GRAMD2B, GRB10, GRIA1, GRIA2, GRIA3, GRIA4, GRIK2, GRIN1, GRIN2A, GRIN2B, GRIN2C, GRM1, GRM5, GRM7, GSAP, GSE1, GSK3B, GSKIP, GSTA4, GTF2A1, GTF2A2, GTF3A, GUCY1A1, GUCY1A2, GUCY1B1, GUF1, GUK1, H2AZ1, H2AZ2, H3-3B, HACE1, HAPLN4, HARS1, HAT1, HBS1L, HCN1, HDAC2, HDAC8, HDDC2, HDHD2, HDX, HEATR5B, HECA, HECTD2, HECW2, HERC1, HERC3, HES1, HEXB, HGSNAT, HID1, HIF3A, HIGD1A, HIKESHI, HINT1, HIP1R, HIVEP2, HMGCR, HMGN4, HMOX2, HNRNPDL, HNRNPLL, HNRNPR, HNRNPU, HOMER1, HOOK1, HOPX, HPF1, HPRT1, HRH2, HS3ST1, HS3ST4, HS6ST2, HS6ST3, HSBP1, HSP90AB1, HSP90B1, HSPA12A, HSPA13, HSPA4L, HSPA8, HSPA9, HSPE1, HSPH1, HTR1F, HTR2A, HYCC2, IARS1, ICA1, ID4, IDS, IER3IP1, IFITM3, IFNGR1, IFRD1, IFT57, IFT80, IGH, IGK, IGSF21, IGSF8, IGSF9B, IKZF5, IL1RAP, IL1RAPL1, ILF2, INA, INPP4A, INPP5F, IPCEF1, IPO7, IQCB1, IQSEC1, IQSEC3, IRAG1, IREB2, ISCA1, ISCU, ITFG1, ITGA11, ITGA7, ITGB4, ITM2B, ITPKB, ITPR1, ITPR2, ITPRID2, JAGN1, JAK1, JAZF1, JKAMP, JPH3, JPT1, JTB, KALRN, KANK1, KANSL2, KATNAL1, KATNBL1, KBTBD2, KBTBD6, KCMF1, KCNA1, KCNA6, KCNAB1, KCNAB2, KCNAB3, KCNB1, KCNC1, KCNC2, KCND2, KCNH1, KCNH3, KCNH8, KCNIP2, KCNIP4, KCNJ10, KCNJ3, KCNJ6, KCNJ9, KCNK1, KCNMA1, KCNMB4, KCNQ2, KCNQ3, KCNQ5, KCNT1, KCNT2, KCNV1, KCTD1, KCTD16, KDSR, KHDRBS1, KHDRBS2, KHDRBS3, KIAA0232, KIAA0513, KIAA1191, KIAA1549, KIAA1549L, KIF21A, KIF3A, KIF3C, KIF5B, KIF5C, KIFAP3, KIFBP, KITLG, KLF9, KLHDC1, KLHDC10, KLHDC2, KLHDC3, KLHL11, KLHL2, KLHL28, KLHL3, KLHL42, KLHL7, KRAS, KRT222, KSR2, L1CAM, LAMB2, LAMP2, LAMTOR3, LAPTM4B, LASP1NB, LCMT1, LCN12, LCNL1, LCOR, LDB2, LDHA, LDLRAD4, LDOC1, LEMD3, LEO1, LEPROTL1, LGALS8, LGI3, LGI4, LGMN, LIG4, LIN7A, LIN7C, LINGO1, LINGO2, LIPA, LMBRD2, LMO4, LMO7, LMTK2, LOC728392, LONRF2, LPCAT4, LPGAT1, LRATD1, LRFN5, LRIG1, LRP1, LRP12, LRP4, LRRC28, LRRC4, LRRC40, LRRC4C, LRRC7, LRRC8B, LRRC8D, LRRN3, LRRTM2, LRRTM3, LRRTM4, LSM11, LSM8, LTA4H, LTAP1, LTN1, LTV1, LYPLA1, LYRM7, LYSMD2, LZTFL1, MACF1, MACIR, MAGEE1, MAGEH1, MAL2, MAN1A1, MAN1A2, MAN1C1, MAN2A1, MAN2A2, MAP1B, MAP1LC3A, MAP1LC3B, MAP2, MAP2K4, MAP3K7, MAP3K9, MAP7, MAP7D2, MAP9, MAPK10, MAPK1IP1L, MAPK6, MAPK8, MAPK9, MAPRE2, MARK1, MAST1, MAST3, MAT2B, MBNL2, MBP, MBTD1, MCF2, MCF2L, MCTP1, MDGA2, MDH1, MDH2, ME3, MEAF6, MED10, MED21, MED6, MEF2A, MEF2C, MEST, METTL9, MFF, MFGE8, MFSD8, MGAT4A, MGST3, MIB1, MICAL2, MICALL2, MICU1, MICU2, MICU3, MINDY2, MIS18BP1, MKRN1, MKRN2, MLF2, MLH3, MLIP, MLXIPL, MMADHC, MMD, MMP16, MNAT1, MNS1, MOAP1, MORF4L1, MORF4L2, MOSMO, MPC1, MPC2, MPP1, MPV17, MRAP2, MRFAP1L1, MROH7, MRPL18, MRPL19, MRPL22, MRPL3, MRPL33, MRPL39, MRPL42, MRPL48, MRPL57, MRPS21, MRPS26, MRPS35, MRPS6, MRS2, MRTFB, MSH2, MSRA, MT1E, MT1F, MT1G, MT1M, MT1X, MT2A, MT3, MTCH1, MTCL1, MTDH, MTERF3, MTMR4, MTMR6, MTMR7, MTMR9, MTSS2, MTURN, MTUS2, MTX2, MYH10, MYL12B, MYO10, MYO15B, MYO16, MYO5A, MYRIP, MYT1L, MZT1, NAA20, NAALAD2, NAB1, NAE1, NAF1, NALCN, NALF1, NAP1L1, NAP1L2, NAP1L3, NAP1L5, NAPA, NAPB, NAPEPLD, NAPG, NARS1, NBAS, NBDY, NBEA, NBPF14, NBPF26, NBPF8, NCALD, NCAN, NCBP2, NCBP2AS2, NCDN, NCEH1, NCKAP1, NCKAP5, NCOA7, NCR3LG1, NDFIP1, NDFIP2, NDN, NDRG2, NDRG3, NDRG4, NDUFA10, NDUFA5, NDUFAF1, NDUFAF4, NDUFAF7, NDUFB3, NDUFB5, NDUFB8, NDUFS2, NDUFS5, NDUFV2, NECAB1, NECTIN3, NEDD4L, NEFH, NEFL, NEFM, NEGR1, NEK10, NELL2, NENF, NETO1, NETO2, NEUROD6, NFASC, NFATC4, NGDN, NGEF, NHLRC3, NIF3L1, NIPA1, NIPA2, NIPAL2, NIPAL3, NIPSNAP3A, NIPSNAP3B, NISCH, NKIRAS1, NKRF, NLGN1, NLGN4X, NLK, NLN, NME5, NME7, NMNAT2, NMRK1, NNT, NOL11, NOLC1, NOP10, NOS1AP, NOTCH1, NOTCH2, NOVA1, NPAS2, NPM1, NPTN, NPTX1, NPTX2, NPY1R, NR1D2, NR2C1, NR3C1, NRCAM, NREP, NRGN, NRIP1, NRIP3, NRSN1, NRSN2, NRXN3, NSF, NSMAF, NSMCE3, NTM, NTNG1, NUAK1, NUCB2, NUDCD1, NUDCD3, NUP50, NUP58, NXPE3, NYAP2, OAF, OAT, OCIAD1, OCIAD2, ODF2L, OGT, OLA1, OLFM1, OMG, OPA1, OPCML, ORC5, OSBPL1A, OSBPL6, OSBPL8, OTUD4, OXCT1, OXR1, PABPC1, PACSIN1, PAFAH1B1, PAFAH1B2, PAIP2, PAK1, PAK3, PAK5, PALM2AKAP2, PAM, PAMR1, PAPLN, PAPSS1, PAPSS2, PAQR3, PAQR6, PARK7, PARM1, PARP2, PARP8, PAX6, PBX1, PBXIP1, PCBP1, PCDH11X, PCDH11Y, PCDH17, PCDH7, PCLO, PCM1, PCMT1, PCMTD1, PCMTD2, PCP4, PCP4L1, PCSK1, PCSK2, PDCD6, PDCD6IP, PDE10A, PDE1A, PDE1C, PDE2A, PDE8B, PDHX, PDIA2, PDIA3, PDIA6, PDK3, PDP1, PDS5B, PDXP, PDZD2, PEBP1, PEG3, PET100, PEX11B, PEX19, PEX5L, PFDN1, PFDN2, PFDN4, PFKM, PFN2, PGAP1, PGAP4, PGBD5, PGK1, PGM2L1, PGM3, PHACTR2, PHAX, PHC3, PHLDA1, PHLDB2, PHLPP2, PHTF1, PHYHD1, PHYHIP, PI4KA, PIAS2, PICALM, PIGC, PIGK, PIK3CA, PIK3R1, PIP4K2A, PIP4P2, PITHD1, PITPNA, PITPNB, PJA1, PJA2, PKD1, PKD2, PLAA, PLAGL1, PLCB1, PLCXD3, PLD3, PLEKHA1, PLEKHA5, PLEKHB1, PLEKHM3, PLIN5, PLK2, PLPP3, PLPPR4, PLPPR5, PLXNA4, PLXNB1, PLXNB3, PMP2, PNMA1, PNMA2, PNMA3, PNMA8A, POLB, POLR2B, POLR3F, PON2, POP7, POU6F2, PPA2, PPFIA2, PPFIBP1, PPHLN1, PPIL4, PPIP5K1, PPM1A, PPM1B, PPM1E, PPM1H, PPM1K, PPM1L, PPME1, PPP1R11, PPP1R21, PPP1R7, PPP2CA, PPP2CB, PPP2R1A, PPP2R5E, PPP3CA, PPP3CB, PPP4R3B, PPP6R3, PPT1, PPTC7, PRDM2, PRDM8, PRDX3, PRDX5, PREPL, PREX2, PRICKLE1, PRKAA1, PRKAA2, PRKAB2, PRKACB, PRKAR1A, PRKAR1B, PRKAR2B, PRKCB, PRKCE, PRKCI, PRKRA, PRMT8, PRNP, PRODH, PRPF40A, PRPS2, PRUNE2, PSD2, PSIP1, PSMA1, PSMA4, PSMA5, PSMB1, PSMB2, PSMB3, PSMB5, PSMB7, PSMC6, PSMD10, PSMD14, PSMD4, PTCHD4, PTGDS, PTGES3, PTGR3, PTK2B, PTN, PTP4A1, PTPMT1, PTPN11, PTPN2, PTPN3, PTPN4, PTPN5, PTPRD, PTPRK, PTPRN, PTPRN2, PTPRR, PTPRT, PTPRZ1, PTTG1, PUM2, PURA, PUS7L, PXDN, PXK, PXYLP1, PYGM, QDPR, QKI, QTMAN, R3HDM1, RAB11FIP2, RAB14, RAB15, RAB18, RAB1A, RAB22A, RAB26, RAB3A, RAB3B, RAB3C, RAB3GAP1, RAB3GAP2, RAB40B, RAB5B, RAB6A, RABAC1, RABGGTB, RAD21, RAD51C, RALB, RALGAPA1, RALYL, RAN, RANBP1, RANBP17, RANBP2, RANBP3L, RANBP6, RANBP9, RAP1GAP, RAP1GAP2, RAP1GDS1, RAP2A, RAPGEF3, RAPGEF4, RAPGEF5, RAPGEF6, RARS1, RASA2, RASAL2, RASGEF1A, RASGRF1, RASGRF2, RASGRP1, RBBP7, RBFOX1, RBFOX2, RBFOX3, RBM48, RBMX, RC3H1, RCAN1, RCAN2, RCBTB1, RCHY1, RCN2, RCOR3, RDH11, REEP1, REEP5, REPS2, RET, RETREG1, RFK, RFX4, RGS2, RGS4, RGS7, RGS7BP, RHEB, RHOJ, RIC8B, RICTOR, RIMBP2, RIMS2, RIMS3, RINT1, RIPOR1, RLF, RMND5A, RMP64, RNASET2, RNF11, RNF111, RNF13, RNF144A, RNF149, RNF187, RNF213, RNF34, RNF7, RNFT1, RNGTT, RNMT, RO60, ROBO2, ROCK2, RPGRIP1L, RPH3A, RPL10, RPL15, RPL3, RPL30, RPL34, RPL35A, RPL4, RPL7A, RPRD1A, RPS13, RPS14, RPS19BP1, RPS20, RPS21, RPS23, RPS29, RPS3, RPS5, RPS6KA3, RPS6KA6, RPS6KC1, RPS7, RRAGA, RRM2B, RSBN1, RSKR, RSL24D1, RSPO2, RSRP1, RTF1, RTL8C, RTN1, RTN3, RTN4, RUFY2, RUNDC3A, RUNDC3B, RUSC1, RUSC2, RXFP1, RYBP, RYR2, RYR3, S100A13, S100B, SACM1L, SACS, SAE1, SAMD12, SAMD8, SANBR, SAR1B, SARAF, SATB1, SATB2, SC5D, SCAI, SCAMP1, SCAMP5, SCARB2, SCCPDH, SCFD1, SCG2, SCG5, SCN1A, SCN1B, SCN2A, SCN2B, SCN3A, SCN3B, SCN4B, SCN8A, SCOC, SDAD1, SDC4, SDCBP, SDHB, SEC11C, SEC14L5, SEC23A, SEC61A2, SEC61G, SELENBP1, SELENOH, SELENOI, SELENOT, SELENOW, SEMA3B, SEMA3E, SEMA4F, SEMA6D, SENP7, SERGEF, SERINC1, SERINC3, SERP2, SERPINF1, SERPINI1, SESTD1, SET, SETBP1, SEZ6L, SEZ6L2, SF3B5, SFXN5, SGPP1, SGSM1, SGTB, SH3BGRL2, SH3BP2, SH3GL2, SH3GL3, SH3PXD2A, SHANK2, SHC3, SHISA7, SHTN1, SIDT1, SIPA1L1, SKAP2, SKIC8, SLAIN1, SLBP, SLC11A2, SLC12A5, SLC13A5, SLC14A1, SLC16A7, SLC17A6, SLC17A7, SLC1A1, SLC1A2, SLC1A3, SLC20A1, SLC22A17, SLC24A2, SLC25A12, SLC25A14, SLC25A18, SLC25A36, SLC25A4, SLC25A40, SLC25A46, SLC2A13, SLC2A3, SLC30A9, SLC35A1, SLC35A5, SLC35B4, SLC35F1, SLC35F3, SLC36A1, SLC36A4, SLC37A3, SLC38A1, SLC38A3, SLC38A6, SLC41A3, SLC44A1, SLC44A5, SLC4A10, SLC4A4, SLC4A7, SLC4A8, SLC60A1, SLC6A1, SLC6A15, SLC6A17, SLC7A11, SLC7A14, SLC8A1, SLC8A2, SLCO1C1, SLF1, SLIT2, SLITRK1, SLITRK4, SLU7, SMAP2, SMC3, SMDT1, SMIM12, SMIM13, SMIM14, SMIM43, SMIM8, SMS, SMYD2, SNAP25, SNAP91, SNCA, SNCB, SNN, SNORC, SNRPE, SNTA1, SNTB2, SNTG1, SNU13, SNX27, SNX3, SNX30, SNX9, SOCS5, SOCS7, SOHLH1, SORBS2, SORCS1, SORL1, SORT1, SOX2, SOX9, SPART, SPATS2L, SPCS1, SPCS3, SPHKAP, SPIDR, SPINT2, SPOCK1, SPOCK3, SPPL3, SPRED1, SPTSSB, SRCIN1, SRP19, SRP72, SRPK1, SRPK2, SRRM2, SRRM3, SRRM4, SRSF11, SRSF5, SS18L1, SS18L2, SSB, SSBP2, SSR1, SSR2, SSX2IP, ST3GAL5, ST3GAL6, ST6GAL2, ST8SIA1, ST8SIA3, ST8SIA4, STAMBPL1, STARD7, STAU2, STK24, STK39, STMN1, STMN2, STMN3, STMN4, STON2, STOX2, STRBP, STRN, STS, STX12, STX1A, STX3, STXBP1, STXBP5L, SUB1, SUCLA2, SULT4A1, SUMO1, SUMO3, SUPT16H, SUPT3H, SUPV3L1, SUSD4, SV2A, SV2B, SVOP, SYBU, SYCE1, SYN1, SYN2, SYNDIG1, SYNE1, SYNGR3, SYNJ1, SYNJ2, SYNPR, SYP, SYT1, SYT11, SYT13, SYT14, SYT16, SYT4, SYT7, SYTL2, TAB3, TAF1D, TAF7, TAF9, TAFA1, TAFA2, TAGLN3, TANC2, TARBP1, TASP1, TATDN3, TAX1BP1, TBC1D30, TBC1D9, TBK1, TBPL1, TBR1, TCEA2, TCEAL1, TCEAL2, TCEAL5, TCEAL6, TCEAL7, TCEAL8, TCERG1, TCP1, TDRD6, TENM2, TENM3, TENT4B, TERF1, TERF2, TERF2IP, TESC, TESPA1, TEX2, TGOLN2, THEMIS, THOC1, THOC7, THSD7A, THY1, THYN1, TIAL1, TIMM17A, TIMM23, TIMMDC1, TIPRL, TLE2, TLE4, TLR4, TM2D2, TM2D3, TM6SF1, TM7SF3, TM9SF2, TMA7, TMCC1, TMED2, TMED4, TMED7, TMEFF2, TMEM106B, TMEM126B, TMEM130, TMEM132B, TMEM14A, TMEM14B, TMEM151B, TMEM167A, TMEM170B, TMEM178A, TMEM181, TMEM230, TMEM237, TMEM268, TMEM33, TMEM35A, TMEM41B, TMEM59, TMEM59L, TMEM60, TMEM65, TMEM69, TMEM70, TMSB10, TMT1A, TMTC3, TMX2, TMX3, TMX4, TNKS, TNPO1, TNS3, TOGARAM1, TOLLIP, TOMM20, TOMM70, TOP2B, TPCN1, TPD52, TPM3, TPPP, TPT1, TRA2B, TRANK1, TRAPPC13, TRAPPC5, TRAPPC6B, TRAPPC8, TRHDE, TRIL, TRIM2, TRIM23, TRIM37, TRIM9, TRMT11, TRMT112, TRO, TRPC1, TRPC3, TRPM2, TRUB1, TSC22D1, TSC22D3, TSC22D4, TSEN15, TSG101, TSHZ3, TSLIG3B, TSNAX, TSPAN13, TSPAN3, TSPAN7, TSPYL1, TSPYL2, TTC19, TTC21B, TTC39B, TTC9B, TTLL6, TTLL7, TTYH1, TUBA1A, TUBA1B, TUBB, TUBB2A, TUBB4A, TUBB4B, TUBE1, TULP4, TUSC3, TXNDC16, TXNL1, UBA2, UBA3, UBE2B, UBE2D2, UBE2D3, UBE2E2, UBE2E3, UBE2N, UBE2QL1, UBE2V2, UBE2W, UBE4A, UBL3, UBL7, UBQLN2, UBR3, UBXN2B, UCHL1, UCHL5, UFM1, UFSP2, UGCG, UHMK1, ULK2, UNC13A, UNC13B, UNC13C, UNC50, UNC5A, UNC5D, UNC79, UNC80, UQCRB, UQCRC1, UQCRC2, UQCRFS1, UQCRH, UROD, USP1, USP11, USP28, USP31, USP32, USP33, USP9Y, UTP18, UVRAG, VAMP1, VAMP2, VAMP4, VAPA, VAPB, VCF1, VCPIP1, VCPKMT, VDAC1, VGF, VIPR1, VMA21, VMP1, VPS13A, VPS26A, VPS29, VPS35, VPS36, VPS37A, VPS50, VSNL1, VSTM2A, VSTM2B, VTA1, VWA5B2, VXN, WAC, WASF1, WASL, WDR12, WDR19, WDR26, WDR36, WDR47, WDR54, WDR7, WDR83OS, WDSUB1, WFS1, XAF1, XKR4, XKR6, XRCC6, XRN2, YARS1, YIPF4, YIPF6, YPEL2, YPEL5, YTHDC2, YWHAB, YWHAG, YWHAH, YWHAQ, YWHAZ, ZBED11, ZBTB11, ZBTB20, ZBTB41, ZBTB44, ZC2HC1A, ZC3H15, ZC3H8, ZDHHC11, ZDHHC17, ZDHHC20, ZDHHC21, ZDHHC23, ZEB2, ZFAND1, ZFAND5, ZFHX4, ZFP36L1, ZFYVE16, ZFYVE9, ZMAT1, ZMAT4, ZNF138, ZNF148, ZNF189, ZNF207, ZNF22, ZNF24, ZNF248, ZNF266, ZNF302, ZNF32, ZNF354A, ZNF365, ZNF37A, ZNF385D, ZNF441, ZNF483, ZNF493, ZNF510, ZNF519, ZNF540, ZNF655, ZNF711, ZNF800, ZNF91, ZNHIT3, ZNRF3, ZYG11B, ZYX

Column: 40246_2021_368_MOESM3_ESM.xlsx-DE-VISP-Unnamed_12
Caption: We have used single-cell RNAseq data from **3**  Additional file 3. Supplementary Tables - 4, 10, 13, 14, 17, 18, 19
Genes (467): ACTN2, ACVR1C, ACVR2A, ADAM10, ADAMTS19, ADCYAP1R1, ADD3, ADGRL2, ADGRL3, ADRA2A, ADTRP, AFDN, AIFM3, AK5, ALDOC, ANK1, ANKRD18B, ANKRD30B, ANKRD36B, ANKRD44, ANKRD62, ANO3, AP1S2, ARHGAP12, ARHGAP26, ARL4A, ARPP21, ARSJ, ART3, ASAP1, ASAP2, ASPHD2, ATP2B1, ATP2B4, ATRNL1, B2M, B3GALT2, BAIAP2, BASP1, BCL11A, BCL11B, BHLHE22, BICD1, BRINP2, BTBD3, C12orf76, CA10, CACNA1E, CACNA2D3, CADPS, CALD1, CALM3, CAMK1D, CAMK2D, CAMK2N1, CAMKV, CBLN4, CCDC136, CCDC85A, CCK, CCN2, CCNI, CD47, CD74, CDH10, CDH11, CDH13, CDH18, CDH2, CDH24, CDH9, CDK5R1, CELF2, CELF4, CEMIP, CEMIP2, CEP126, CES4A, CHD3, CIT, CKMT1B, CLMN, CMYA5, CNR1, CNTN5, CNTNAP4, COL12A1, COL21A1, COL24A1, COL25A1, CPD, CPLX3, CREG2, CRYBG3, CSAD, CUX1, CUX2, CX3CL1, DAB2, DACH1, DBI, DCBLD1, DCLK1, DDAH1, DENND11, DGKG, DGKH, DIP2A, DIPK2A, DIRAS2, DKK3, DLC1, DMD, DNAH14, DOCK4, DOP1B, DPP10, DPP4, DPY19L1, DYNLL1, EMB, EML6, EMP2, EPB41L2, EPB41L4A, EPHA5, ERC2, ERICH3, ETV1, FAM120A, FAM171B, FANCL, FEM1B, FEZF2, FGFR1, FHL1, FILIP1, FMN1, FNBP1L, FNDC5, FOXP1, FOXP2, FRMD5, FSTL1, FUT9, FXYD6, FZD3, GABBR1, GABRA4, GABRA5, GABRB3, GABRG1, GAD1, GAD2, GALNT17, GARNL3, GASK1B, GDA, GFPT2, GLCCI1, GLCE, GLIPR1, GLUL, GMFB, GNB4, GNG2, GOLGA7B, GOPC, GPM6A, GPR155, GPR158, GPR161, GPR26, GRIA1, GRIA2, GRIA3, GRIK1, GRIK2, GRIK3, GRM5, GRM7, GSE1, GSTA1, GUCY1A2, HAPLN4, HOPX, HPCAL1, HRH2, HS3ST4, HS6ST3, HTR2A, IPCEF1, ITGA11, ITGA8, ITM2A, ITPR2, JAKMIP3, KCNA2, KCNAB3, KCNH1, KCNH8, KCNIP2, KCNIP4, KCNK1, KCNMB4, KCNS1, KCTD16, KHDRBS3, KIAA1217, KIF21B, KIFAP3, KITLG, KLHL5, KRT17, KTN1, LDHA, LGMN, LHFPL6, LINGO2, LMF1, LMO3, LMO7, LRFN5, LRP1B, LRP8, LRRC4C, LRRTM2, LRRTM3, LY6H, MAN1A1, MAN2A1, MAOB, MAP1B, MAP2, MAP3K4, MAP3K8, MAST3, MBOAT2, MCTP1, MCTP2, MDFIC, MDGA2, MEF2C, MEIS3, MET, MFAP3L, MGST1, MINDY2, MLIP, MMP16, MNAT1, MRAP2, MRTFB, MT-ND2, MTURN, MYO16, MYOF, NAV3, NCALD, NCAM2, NDFIP2, NDP, NECAB1, NECTIN3, NELL2, NETO1, NEXMIF, NFIA, NFIB, NIPSNAP3A, NKAIN2, NLGN4X, NNAT, NOS1AP, NPTX1, NPTXR, NR4A2, NRBP2, NRCAM, NREP, NRG3, NRIP1, NRP1, NRSN1, NRXN1, NTNG1, NUDT10, NXPH3, OLFM3, OLFML2B, OSBPL3, OXR1, PAK3, PAK5, PAPSS2, PCDH11X, PCDH17, PCDH9, PCLO, PCNT, PCSK5, PDE1A, PDE7B, PDLIM3, PDZRN4, PEG3, PGM2L1, PGRMC1, PHLDB2, PIK3C2G, PKIA, PLEKHA5, PLEKHH2, PLPPR4, PLXNA2, PLXNA4, POU3F2, PRICKLE2, PRKAG2, PRKCB, PRKCG, PRMT2, PRMT8, PSD3, PTER, PTPRK, PTPRR, PTPRZ1, PWWP2A, PWWP3B, PXDN, RAB26, RAB3B, RALYL, RAMP1, RAP1GAP, RAP1GAP2, RASD2, RASGRP1, RASL11B, RBM20, RET, RGS7BP, RIMS2, RNF112, RNF144A, RNF175, ROBO2, RORA, RORB, ROS1, RSKR, RTN4, RXFP1, RYR2, RYR3, SARAF, SASH1, SCG3, SCN1A, SCN1B, SCN2A, SCN3A, SCN3B, SEC14L1, SEMA3A, SEMA3D, SEMA3E, SEMA4A, SEMA6D, SERPINE2, SESN3, SEZ6, SEZ6L, SFMBT2, SH3BGRL3, SLC17A6, SLC17A7, SLC1A2, SLC23A2, SLC24A4, SLC30A3, SLC35F1, SLC38A11, SLC5A3, SLC66A3, SLC6A1, SLC8A1, SLF1, SLIT2, SLITRK1, SLITRK6, SOBP, SOHLH1, SORBS2, SORCS1, SORCS3, SPARC, SPATS2L, SPOCK1, SRCIN1, SRGAP3, SSTR2, SSX2IP, ST8SIA4, STARD13, STX1A, STXBP5, STXBP6, SV2B, SYNPO2, SYT1, SYT7, TAFA1, TAFA2, TANC2, TARBP1, TBC1D1, TCF4, TENM1, TENM2, TENM3, THEMIS, THSD7A, TIAM1, TLE2, TLE4, TLK1, TLN2, TM6SF1, TMEFF2, TMEM14A, TMEM178A, TMEM59L, TMSB10, TNIK, TNIP3, TRAF5, TRAK2, TRB, TRHDE, TRIM36, TRPC3, TRPS1, TSHZ2, TUBA1A, TUBB2A, TUSC3, UBE2QL1, UCHL1, ULK3, UNC5D, UTRN, VAV3, VIPR1, VSTM2A, VWA3A, VWA5A, WDR17, WSB1, XKR4, ZC2HC1A, ZDBF2, ZEB1, ZFHX3, ZNF385B, ZNF608
